Paper: PMC10232664
Gene lists read by software from the paper's tables and supplementary files (Rummagene). Names were converted to human gene symbols, whatever the organism studied; row order is not kept.

Column: mmc3.docx-0-Unnamed_0
Genes (10): F9, F11, F7, F8, ATP5PF, F2, F3, F10, F12, F5

Column: mmc3.docx-1-Unnamed_0
Genes (9): F9, F7, ATP5PF, F5, F3, F10, F8, F11, F2
